Paper: PMC12374584
Gene lists read by software from the paper's tables and supplementary files (Rummagene). Names were converted to human gene symbols, whatever the organism studied; row order is not kept.

Column: thnov15p8360s1.pdf-0-Unnamed_0
Genes (29): B2M, EZH2, HGF, CCN2, GATA4, PTPRJ, CXCL2, HMGB2, CEBPB, FOXA1, AREG, HAPLN1, CTCF, HNRNPD, DPP4, ICAM1, H2AJ, HMGB1, CHEK2, CCL2, CXCL12, CSF1, HDAC9, MACROH2A1, CXCL5, DDR1, CXCL1, CCL5, ATM

Column: thnov15p8360s1.pdf-1-IL-1
Genes (23): SOX2, KLRK1, TGFB1, IL13, NOTCH3, NOTCH1, JAK2, PLXNA2, STAT3, MMP2, IRAK1, IL6, IL10, NDP, RB1, SIRT1, NFKB2, KMT2A, MTOR, TNF, PTPN11, NFKB1, MMP1
